Gene lists read by software from the paper's tables and supplementary files (Rummagene). Names were converted to human gene symbols, whatever the organism studied; row order is not kept.

Genes (14): MRPS28 MRPL24 MRPS2 MRPS16 MRPL44 MRPS22 MRPL3 MRPS23 MRPL12 MRPS14 MRPS7 MRPS25 MRPL50 MRPS34
Column: fcell-12-1410245.nxml-TABLE_2-Gene

Genes (8): TRIT1 MTFMT TRNT1 TRMU MTO1 PUS1 GTPBP3 TRMT5
Column: fcell-12-1410245.nxml-TABLE_3-tRNA-modifying_enzymes

Paper: PMC11157125
